Paper: PMC11197974
Gene lists read by software from the paper's tables and supplementary files (Rummagene). Names were converted to human gene symbols, whatever the organism studied; row order is not kept.

Column: v319.xml-Table_1-Gene_name
Genes (7): FAM13A AGER SERPINA1 HHIP SFTPD TGFB2 TERT
